Paper: PMC8376947
Source: Rummagene, which extracts columns of genes from supplementary tables. Genes are given as human symbols even where the study used another organism, and not in the table's order.

Column: 41467_2021_25188_MOESM6_ESM.xlsx-Figure_4g-Figure_4g_Differential_expression_log2_Fold_change_of_genes_between_NIF_non-caseating_granulomas_and_no-NIF_node_samples_in_NEOSTAR_patients
Genes (622): IRF4, CEBPB, IFITM2, POLR1G, CD53, REL, LYN, XCR1, PNMA1, POU2AF1, TNFRSF9, NUP107, BCL6, TAP2, EP300, GZMA, BST1, IRAK4, C7, CASP10, ICAM4, CLEC4C, CD86, CDKN1A, CCL18, RRAD, IL18R1, IGF1R, PDGFC, RIGI, IFI27, IFITM1, MRC1, BID, C5, MAF, IL6R, TAL1, FCER1A, NCF4, BLNK, LAIR2, TPSAB1, ZAP70, UPF2, CD47, PRKCD, ICAM2, AICDA, ITGA5, MAPKAPK2, CD7, CD84, ENO2, THBD, MCAM, CXCL2, SMPD3, MAPK1, CD2, CYLD, MICA, FOXP3, PDGFRB, CCND3, HLA-E, CXCR6, UBC, STAT5B, TNFAIP3, OSM, CFD, LDHA, CTLA4, MST1R, ITGAE, TLR10, CD4, SPN, TCF7, SELPLG, PAX5, CHIT1, LILRB3, ETS1, LDHB, MYD88, PSMB10, CD164, HLA-C, ELK1, MAP3K5, TOLLIP, MUC1, IL6ST, ITGAL, PGAM4, FCER2, CD36, F13A1, CARD11, IL4R, EOMES, USP9Y, TNFRSF13C, PTPRC, TTK, FAS, IL1R2, MAP3K7, C1S, IFIH1, TNFSF13B, CCR1, MAP3K1, TREM2, IDO1, SIGIRR, KLRB1, CXCL5, IRF3, CXCL9, F2RL1, HLA-DQB1, NFATC2, SPA17, PSMB8, CSF1R, TNFRSF14, CCL3L1, APP, HLA-DPA1, TXNIP, GZMB, CXCL8, CD5, CCL21, HLA-A, BTK, CD1D, TANK, PFKM, MAVS, GZMM, CXCL1, TLR8, SLAMF7, ABCB1, CD40LG, CLEC6A, CTSG, ENTPD1, CD74, CTSL, GZMH, BLK, CXCL3, ABL1, S100B, CSF2RB, ADA, TAPBP, FCGR2B, CD247, CD44, CD180, HAMP, HSD11B1, CARD9, CCL3, CCL4, DMBT1, C6, FBP1, DUSP4, ALDOA, TAP1, GPI, TNFRSF11B, CD27, PTGS2, CD34, FLT3, HLA-DRA, TNFRSF11A, CXCL11, THBS1, TLR6, LILRB2, TFEB, EWSR1, SBNO2, EGR1, CD70, IL15RA, FEZ1, TARP, ATG12, CASP3, LCK, TICAM2, TNFSF10, TRAF2, C8G, LCP1, TRAF3, ATM, KLRC1, IKBKE, CD9, TLR7, MME, EBI3, TNFSF8, HLA-DRB4, ICAM3, UPF3B, DNAJB2, CD37, CXCL14, BPGM, IL1R1, TLR5, IL3RA, C3, TIGIT, CDH1, PGAM1, IGF2R, ITGB1, TLR9, UPF3A, PSMD7, KLRD1, SH2D1B, CD14, ATG7, SELE, CFI, CXCR4, CXCL12, ST6GAL1, CD80, ANXA1, CREB1, KIT, MAPK11, KLRC2, CD83, RORA, SLAMF1, SYK, BAX, IL12RB2, HLA-DOB, RPS6, YTHDF2, TNFRSF17, TNFSF15, IL21, IRAK1, CASP8, ITGB2, TBK1, AXL, ITGB4, CCL14, CX3CR1, ICOS, SMG6, PFKP, NFATC3, PPARG, STAT2, CCR2, ZNF205, CTSW, MAPK8, TNFRSF13B, TNFRSF4, CHUK, CCL8, ALDOC, IL21R, HLA-DPB1, IL17RA, CD19, IL12RB1, IL13RA1, CYFIP2, IL1RAP, STAT6, CCL17, PLA2G6, GTF3C1, CD6, TICAM1, TNFSF13, DPP4, HLA-G, MR1, LAMP3, FLT3LG, C2, ICAM1, IKBKB, IRF1, IL15, SAA1, VEGFC, ICOSLG, DUSP6, ITGAM, IL18, TAB1, CCL22, CD3G, ADORA2A, SERPING1, MAP4K2, IL12A, PMCH, LILRA4, ATF2, STAT3, TXK, CKLF, IFNAR2, IL23A, PIK3CG, COL3A1, NCAM1, CD3E, NRP1, CD8B, GADD45B, ITGA4, CD1E, NOD1, JAML, IFIT2, ITGA1, IL6, LTBR, IL1RN, IFIT1, RELA, INPP5D, CCR5, IL33R, TLR1, TNFRSF12A, CD244, PGK1, CYBB, GNLY, PSEN2, DOCK9, IL7, ATG16L1, C1QB, CCL20, ECSIT, CD8A, TP53, CD274, LTK, TNFRSF8, LRRN3, SH2B2, CD24, IFI16, CD99, CD48, PVR, CDK1, NFKB2, PLAUR, LILRA5, CD96, SELL, MS4A2, CEACAM1, TNFSF4, NLRP3, EGR2, PECAM1, C1QA, THY1, MAPK14, LILRB1, FCER1G, UPF1, KLRK1, NFKBIA, FN1, LTF, CSF3R, C1R, CXCR3, IRF5, JAK2, TNFSF14, ATF1, BMI1, SLC11A1, IFNGR1, HLA-DMB, TRAF6, TYK2, KLRF1, TNF, JAM3, IL2RA, CXCL10, MS4A1, COLEC12, PSMB7, MICB, CFP, NOTCH1, TNFRSF1B, FUT7, CD55, POU2F2, NLRC5, VEGFA, FADD, PIN1, ITGA6, HLA-DQA1, HLA-DMA, MAPK3, CMA1, OAS3, IRAK2, LAG3, MAP2K1, CCR7, SMAD2, SPP1, IL7R, ANP32B, MEF2C, CD68, GAPDH, LY86, CASP1, ISG15, FCGR2A, IL10, CD40, CR1, FOS, TNFRSF18, CLEC4A, CCL19, ATG10, CCR6, CREBBP, BIRC5, IKBKG, KLRG1, AIRE, IFNG, SMG5, ATF4, FYN, MAP2K2, LGALS3, IL22RA2, VCAM1, CFB, PRF1, CD22, MIF, CD276, PDCD1LG2, APOE, HRAS, CD1A, BATF, LAMP2, IFNAR1, HMGB1, IFI35, GZMK, BST2, ITGAX, ISG20, NFATC4, IL11RA, ITCH, XCL2, CCRL2, IL2RB, SIGLEC1, ITGA2, CD3D, TFRC, LRP1, HLA-DRB3, JAK1, MSR1, PDCD1, PRKCE, ENO3, TLR4, LY9, ATG5, LAMP1, SOCS1, CD163, CD59, STAT4, CTSH, SMG7, BCL2L1, ENG, BTLA, MERTK, C3AR1, CDH5, FCGR3A, CD79A, CX3CL1, LILRA1, CCL26, SH2D1A, MARCO, PIK3CD, CCL5, MFGE8, ALCAM, IL2RG, CD63, CLEC7A, TFE3, NT5E, BCL2, PLAU, SMG1, ATF3, CD1C, IL10RA, TLR2, CREB5, RORC, BCL10, RELB, CD58, LIF, TREM1, STAT1, CD33, SMAD3, TIRAP, HAVCR2, AKT3, CD209, ITK, LTA, HCK, MX1, SLAMF6, PYCARD, REPS1, LY96, CXCL13, A2M, TBX21, TNFRSF1A, TLR3, CCR4, JAK3, RUNX3, CD160, PISD, C1QBP, IL16, HLA-B, PSMB9, TGFB1, IL1B, RIPK2, C4B, IL32, IRF8, IRF2, IL34, LTB, CD46, NFKB1, CTSS, IRF7, CCL24, CXCR5, CD38, MAP2K4, TNFRSF10C, CMKLR1, PSEN1, ILF3, CSF1, NFATC1, CD200, S100A8, CD79B, CD1B, CCL2, SLC2A1, CXCL16, NCR1, CR2, IL18RAP, TNFRSF10B, NOD2, TNFSF11, RUNX1, CD28, CD81, TNFSF12

Column: 41467_2021_25188_MOESM3_ESM.xlsx-Supplementary_Data_1-Unnamed_0
Caption: NanoString of resected nodes from patients with NIF and No-NIF after ICIs (Supplementary Data **1**)  Supplementary Data 1
Genes (755): TNFRSF11A, PGAM4, CLEC4C, RAG1, ADORA2A, MAGEA1, IL25, CCR2, GAPDH, FN1, LTK, CSF1R, HAVCR2, CCL18, TNFSF14, TNFRSF4, CD8B, KLRF1, HLA-B, C1QBP, CDH5, SYCP1, NLRP3, REPS1, CXCL13, FCGR2B, IRF8, CCL20, PRAME, CD7, LILRB1, DNAJB2, CD160, GZMM, CCR7, MCAM, FCGR1A, AKT3, TNFRSF10B, CASP1, IL4, IRF1, TNFRSF14, ITGB1, CD46, CD6, SLAMF1, SELL, ATG16L1, STAT6, BMI1, ATF3, ADA, CD79B, HLA-DQB1, SMG6, CD55, CCR1, TNFSF11, IFIT1, SELE, ARG1, CLEC6A, TBX21, TNFRSF13B, GTF3C1, FEZ1, PISD, TPSAB1, CFP, IKBKE, EWSR1, DUSP4, ANP32B, FCER1A, CCL26, UPF3B, MBL2, HLA-DMB, LCP1, ALDOA, KIT, SPANXB1, PSMD7, PRF1, KLRC1, MME, CD8A, CCL24, CD9, C3, C8G, RRAD, TREM1, MAPK11, IL2, TBK1, EOMES, TFEB, FOS, NFATC3, MAGEA3, GNLY, TYK2, IL17RA, IL1A, LCN2, CD68, POU2F2, MAP3K7, CTLA4, CLU, CD28, SAA1, POLR1G, IL13, TIRAP, PLAU, CCL3L1, CXCR1, ITGAM, FCGR3A, CASP3, IL2RB, ILF3, THBS1, CD14, TNF, IL11, SLC2A1, HLA-A, PRKCE, MAP2K1, MAP2K4, IGF2R, OAS3, IL1RAPL2, CD80, BAX, LTF, TNFSF10, IL32, TMEFF2, IKBKB, CYBB, RELA, ITGA6, CXCL9, CCR3, HLA-DOB, TLR10, CRP, RUNX1, TLR2, CEBPB, MYD88, MAGEC2, ATG10, CHUK, MEF2C, CR2, SEMG1, AIRE, COL3A1, EGR1, CEACAM6, TLR9, TICAM2, PLA2G1B, STAT1, ATG7, KLRG1, MASP2, IL36R, IRF2, DDX43, IFIT2, CD207, CD3E, SPP1, SPA17, TLR3, CD40LG, TXNIP, JAK2, MPPED1, PGK1, UBC, NFATC2, IKBKG, APOE, PRKCD, SIGIRR, IRF7, INPP5D, TNFRSF10C, CXCR2, CD38, IL5, USP9Y, TNFSF13B, CEACAM8, CD274, TNFSF13, CXCR3, TXK, REL, GPI, CD1C, CCL1, TREM2, HLA-DRA, CD3D, MAF, IL2RG, IL12B, MAGEA4, MFGE8, BTLA, CARD9, CD99, UPF3A, CXCL8, PRG2, MICA, IDO1, FUT7, VEGFA, CTSH, IFI16, ATM, PASD1, CD22, IL17RB, ENO2, CCL8, IL15RA, LDHA, CTSW, HAMP, CD24, CXCL10, IL1RN, IGF1R, IRF3, BST1, BID, THY1, IFI35, CD84, C8A, SPN, IL23A, BCL2, IL1R1, ITGB4, IL6, IL22, PYCARD, MARCO, HLA-DRB3, IL23R, IFNG, TAPBP, TNFAIP3, SMAD2, CD19, S100A12, CCND3, BIRC5, CD244, IL2RA, IL6ST, C4B, C4BPA, ATF1, GADD45B, IFNA17, LILRA1, IL21R, IL13RA1, CKLF, PSMB9, PTGS2, SMG1, EP300, ANXA1, LTA, ALCAM, ULBP2, TRAF2, CD96, CD79A, RPS6, IFNL2, FCGR2A, LAMP3, CREBBP, CLEC5A, MICB, IL27, MAGEC1, CT45A1, HSD11B1, CR1, BCL10, F2RL1, CSF2RB, MAP4K2, SERPINB2, TAB1, ITGA1, HLA-E, MAVS, MAGEB2, CD5, CD34, ICAM2, TRAF6, CXCL5, CTSS, CLEC7A, HLA-C, IFITM2, CCL5, RUNX3, IL10, IL12A, LILRA4, CD81, IL3, PGAM1, F12, IFNA1, IFNB1, IL17F, MR1, CD200, SIGLEC1, MS4A2, TNFRSF17, CFB, TNFSF12, EPCAM, MAPK1, CD276, FUT5, CYFIP2, C1R, ELANE, IL19, TLR5, MAPKAPK2, IFNA7, MAP3K5, LCK, ATG12, SSX1, IL12RB1, NFATC1, TFE3, TCF7, CXCL6, THBD, CD40, BCL2L1, SH2D1A, NFKBIA, F13A1, IL22RA2, CDH1, C2, CMA1, HLA-DRB4, XCR1, ATG5, NUP107, PIK3CD, PPARG, CD1A, SLAMF6, TNFRSF18, TTK, DPP4, CREB5, CD59, IL1RAP, ELK1, IL18RAP, IL5RA, TICAM1, CD3G, ST6GAL1, ZAP70, NFKB1, CCR5, SH2D1B, S100B, PFKM, NT5E, TPTE, SYT17, FLT3LG, TNFSF8, RIPK2, PPBP, CCL13, MAPK3, CCL2, TIGIT, HLA-G, IFNAR2, CD83, TP53, C6, IL7R, C3AR1, CCL7, CD33, SPO11, ICAM1, CD1E, IL1B, TGFB1, TFRC, TLR7, IL1R2, CD36, IL33R, ICAM4, CTAG1B, CD1D, IFNL1, ENTPD1, A2M, PFKP, IL12RB2, GZMA, PSMB7, HLA-DMA, TANK, CD180, LTBR, LGALS3, NOS2, LAMP1, TNFRSF1A, CXCL3, LY9, IL22RA1, IL18R1, IL21, STAT5B, VCAM1, ARG2, RORC, IL16, VEGFC, PSMB10, IL10RA, EBI3, CCL27, PBK, PECAM1, MNX1, CD63, ITGAE, IL15, DMBT1, TNFSF15, SMG5, LRRN3, FOXP3, MX1, UPF2, ITGAL, IL34, ITCH, COLEC12, CHIT1, CD58, JAK1, CASP10, IFITM1, CCRL2, SLC11A1, S100A7, XCL2, CXCL1, PLAUR, CFD, ENG, BATF, CX3CL1, HRAS, GAGE1, TNFRSF8, CX3CR1, PSEN2, ISG20, TAP2, TARP, RORA, CCL21, CXCL16, BST2, NOD1, MAPK8, STAT3, DOCK9, CAMP, IL3RA, IFI27, HLA-DQA1, FYN, CSF1, AXL, SH2B2, ZNF205, PIK3CG, KLRC2, ALDOC, PSMB8, FADD, MUC1, MAPK14, FBP1, CDKN1A, PNMA1, CXCL14, KLRK1, GZMK, CFI, TLR6, CXCL2, LAMP2, LILRA5, PDGFRB, CLEC4A, BAGE, TLR8, PIN1, C1QA, MSR1, SPACA3, FCER2, JAML, SMPD3, LY86, CASP8, CD74, CD44, ABCB1, CTSL, IL11RA, KLRD1, RIGI, CCL16, HCK, NFATC4, IL18, TAL1, CCL15, IL17B, CTSG, IGLL1, NOD2, CREB1, CD4, ITGA2B, PDGFC, C7, TNFRSF1B, PMCH, CARD11, TNFRSF9, CCL14, FPR2, ATF2, TLR1, BTK, MIF, LIF, CCL28, CXCR5, LY96, IL26, CCR9, CCL25, GZMB, CTAGE1, SYK, PLA2G6, SOCS1, OSM, UPF1, TLR4, C8B, ITGA2, PVR, LRP1, KIR3DL2, LDHB, NRP1, ITGA5, TAP1, SLAMF7, CD163, NOTCH1, CD209, CCL17, SMAD3, NCF4, S100A8, KIR3DL1, SERPING1, IFNGR1, IRAK4, LTB, DUSP6, DEFB1, CD37, C1S, FAS, CCR6, CD247, IFIH1, GATA3, FCER1G, BLK, LAIR2, BLNK, JAK3, STAT4, CXCR6, EGR2, ISG15, CD86, KIR3DL3, CYLD, PDCD1, LAG3, ICAM3, ABL1, HLA-DPB1, IFNA2, ETS1, IL7, BCL6, LBP, CSF2, PDCD1LG2, SSX4, IRAK1, APP, IL13RA2, IRGM, PTGDR2, MRC1, CXCR4, ENO3, MAP3K1, IRAK2, CCL3, TGFB2, IL4R, PRM1, MAGEA12, IRF5, IRF4, TNFRSF13C, ICOSLG, SBNO2, NLRC5, JAM3, IL6R, CCL4, MASP1, NFKB2, LILRB3, CEACAM1, IFNA8, ECSIT, IFNAR1, FBP2, CCL11, STAT2, C5, TOLLIP, CD53, NCAM1, MERTK, NCR1, SMG7, MAP2K2, TNFRSF11B, CD48, CXCL11, MST1R, ITGA4, CCR4, ITGB2, LYN, IL17A, LILRB2, IL24, MS4A1, CD47, FOXJ1, CMKLR1, PAX5, NEFL, FLT3, PTPRC, BPGM, RELB, CSF3R, CDK1, CSF3, CD164, SELPLG, ITK, CCL22, ATF4, HMGB1, TNFSF18, CXCL12, TNFRSF12A, AICDA, TRAF3, ROPN1, GZMH, HLA-DPA1, ITGAX, CD2, SPINK5, CD70, C1QB, MEFV, PGK2, KLRB1, ICOS, C9, PSEN1, TNFSF4, POU2AF1, CCL19, IL9, YTHDF2, CCL23, ITGB3, CD1B, AMBP, CTCFL, CD27
